Paper: PMC11653080
Gene lists read by software from the paper's tables and supplementary files (Rummagene). Names were converted to human gene symbols, whatever the organism studied; row order is not kept.

Column: v1.xml-Table_1-Gene; v1.xml-Table_2-Gene
Genes (17): ATM BIRC3 BRAF CHD2 DDX3X EGR2 IGLL5 KLHL6 MGA MYD88 NOTCH1 POT1 RPS15 SF3B1 TP53 XPO1 ZNF292
